Paper: PMC11461538
Source: Rummagene, which extracts columns of genes from supplementary tables. Genes are given as human symbols even where the study used another organism, and not in the table's order.

Column: jbr-38-5-500-S1.pdf-1-Supplementary_Table_3
Genes (40): ANKRD37 APBB2 AUTS2 CAMK1D CCDC136 CLDN10 CNGB3 COL4A3 CP CRYAB CUX2 DMD DOCK3 FAM78B FGF12 FLVCR2 FREM1 HNRNPK HSP90AA1 HUNK L3MBTL4 LDLRAD3 LDLRAD4 LINGO1 NELL1 NMNAT3 PHF10 PIP5K1B PKHD1 PLAC9 PRKCQ PTPRZ1 RASGEF1B RGS7 SCD SLC16A14 SLC38A11 STK39 STRA6 ZNF331
